Paper: PMC6182840
Gene lists read by software from the paper's tables and supplementary files (Rummagene). Names were converted to human gene symbols, whatever the organism studied; row order is not kept.

Column: 12943_2018_Article_897.nxml--Exosomal_miRNA
Caption: many-factored effect. Here we focus on some emblematical miRNAs from TDE shown in Table **1**  miRNAs involved in the line of communication cancer-immuneTLR4/DAP12TGFβ1NKG2DFasL, INF-ϒIL-10
Genes (5): KLRK1 LAMP1 MICB PTEN RFXAP
